Paper: PMC12817652
Gene lists read by software from the paper's tables and supplementary files (Rummagene). Names were converted to human gene symbols, whatever the organism studied; row order is not kept.

Column: JMV-98-e70813-s001.xlsx-Analysis-Parameter
Genes (10): IFNA1 IL10 IL13 IL17A IL1B IL2 IL21 IL4 IL5 IL6
